Source: Rummagene, which extracts columns of genes from supplementary tables. Genes are given as human symbols even where the study used another organism, and not in the table's order.

Genes (49): MUC3A ADPRHL1 TDRP MCM3 ZNF135 FANK1 SPATA22 LMF1 NAXD CHGA PLEKHG4B ZNF701 LAD1 ZNF614 SLC45A2 SPPL2B ZFR2 CTRC SEMG2 SLC6A19 GRM2 PPP5C C3 KCNN4 IGSF9B DHX35 PEG10 ZNF841 PLEKHG3 HEXD MUCL3 TRIM10 KIR2DL3 KASH5 MUC12 BRD9 XIRP2 MN1 ATP2B2 CD7 ZNF350 PLPPR2 CD5 PTPRU OR5AP2 LINGO1 ZNF583 MMP1 ZNF813
Column: PCN-75-297-s002.xlsx-table_S2-Unnamed_5
Caption: DMR‐associated genes in nonneurons and 74 DMRs and 59 DMR‐associated genes in neurons (Tables **S2**)  Table S2 List of neuronal DMRs  Click here for additional data file

Genes (57): CD7 SPATA22 PEG10 ZFR2 PLEKHG3 TRIM10 RBMS3 PLEKHG4B CNTN4 ANGPT2 VAV1 LMF1 PTPRU KCNAB2 OMA1 C3 HNF4G HEXD LINGO1 TAAR6 KIR2DL3 ZDHHC11 OR51D1 CHGA PLAG1 DYDC2 PPP5C SPPL2B FANK1 MYO1H ZNF850 MUC3A SPEF1 TDRP ZNF701 NCOA2 MUCL3 SEC61A1 PLPPR2 ZNF350 LAD1 ARHGEF10 TCP10L ADPRHL1 MRAP TMEM67 MN1 MUC12 ATP9B PPP1R1C CD5 KCNG2 KCNMB3 KCNN4 SLC45A2 BRD9 ZNF813
Column: PCN-75-297-s003.xlsx-table_S3-Unnamed_5
Caption: in nonneurons and 74 DMRs and 59 DMR‐associated genes in neurons (Tables S2 and **S3**)  Table S3 List of nonneuronal DMRs  Click here for additional data file

Paper: PMC8457163
